Paper: PMC10558752
Gene lists read by software from the paper's tables and supplementary files (Rummagene). Names were converted to human gene symbols, whatever the organism studied; row order is not kept.

Column: main.nxml--Gene
Caption: most significantly upregulated in both fibrotic models (Figure 1B; prime sequences were seen in **Table 1**)  Prime sequences used in qRT-PCRMCM2MCM3MCM4MCM5MCM6MCM7DUSP5DUSP6GAPDHFibronectinVimentinα-SMA
Genes (9): MCM6, DUSP6, MCM7, DUSP5, MCM5, MCM2, MCM3, MCM4, GAPDH
